Source: Rummagene, which extracts columns of genes from supplementary tables. Genes are given as human symbols even where the study used another organism, and not in the table's order.

Genes (7): IL10, IL17A, IL2, IL22, IL4, IL5, IL6
Column: 9533044.f1.docx-0-Unnamed_0
Caption: Figure 1: ROC curve analysis of various indicators to predict severe influenza A pneumonia. Figure 2: ROC curve analysis of various indicators to predict IPPV in patients with influenza A pneumonia. Table 1: median levels and percentages of measurements below the lower LOD for 12 cytokines. Table 2: index of each reaction tank for 5 chips. Table 3: clinical characteristics of patients positive for 2009H1N1 or H3N1. Table 4: levels of 11 cytokines of patients positive for 2009H1N1 or H3N1. Table 5: levels of 11 cytokines in multipathogen-positive group and single pathogen-positive group. Table 6: levels of 11 cytokines in other respiratory virus-positive groups and other respiratory virus-negative groups. Table 7: levels of 11 cytokines in different subgroups of patients. Table 8: distribution of pathogens in the SP group and NSP group. Table 9: ROC curve analysis of various indicators to predict severe influenza A pneumonia. Table 10: ROC curve analysis of various indicators to predict IPPV in patients with influenza A pneumonia  Click here for additional data file

Paper: PMC8528594
